Gene lists read by software from the paper's tables and supplementary files (Rummagene). Names were converted to human gene symbols, whatever the organism studied; row order is not kept.

Genes (54): ADCY2, ADD3, ADO, ANK3, BCL11B, BLTP1, CACNA1C, CACNB2, CD47, CERS6, CUL4A, DOCK2, ERBB2, FADS2, FKBP2, FURIN, GRIN2A, HAPSTR1, HDAC5, HLA-C, HOMER1, HOMER2, ITIH1, KCNB1, KDM3B, LMAN2L, MAD1L1, MDFIC2, MRPS33, MSRA, NUF2, OSBPL2, PACS1, PC, PLEC, PLXNA4, POU3F2, RPL13, RPS6KA2, RTN4RL1, SCN2A, SHANK2, SLC25A17, SP4, SRPK2, SSBP2, STARD9, STK4, SYNE1, TENM4, THSD7A, TRANK1, WFDC12, ZNF592
Column: media-1.xlsx-Table_S2-Unnamed_19

Genes (15): DOCK2, ERBB2, FADS2, FKBP2, FURIN, HAPSTR1, OSBPL2, RPL13, RTN4RL1, SCN2A, SHANK2, SRPK2, SSBP2, SYNE1, THSD7A
Column: media-1.xlsx-Table_S5-Unnamed_3

Genes (17): CACNA1B, DOCK2, EEF1A2, FKBP2, FURIN, GSDMA, RPL13, RTN4RL1, SCN2A, SHANK2, SRPK2, SYNE1, THRA, THSD7A, TRPT1, XRCC4, YWHAE
Column: media-1.xlsx-Table_S5-Unnamed_4; media-1.xlsx-Table_S5-Unnamed_5

Genes (16): CACNA1B, DCLK3, DNAJC4, EEF1A2, FES, FKBP2, FURIN, GSDMB, KCNK4, MED24, PLCB3, PRDX5, SCN2A, TRANK1, TRPT1, YWHAE
Column: media-1.xlsx-Table_S6-Unnamed_3

Paper: PMC10889003
